Paper: PMC4706424
Source: Rummagene, which extracts columns of genes from supplementary tables. Genes are given as human symbols even where the study used another organism, and not in the table's order.

Column: pone.0146530.s004.xlsx-Table_B-Table_B_parameters_of_nodes_in_module_B
Caption: the density was above 0.3 and p-value was less than 0.05 (Table A in **S2 File**)  Information of modules and hub genes in ppi network.Table A, information about three primary modules. Table B, parameters of nodes in module B.(XLSX)  Click here for additional data file
Genes (8): DCN LUM MMP10 MMP7 MMP9 P4HA2 P4HB PGS1

Column: pone.0146530.s003.xlsx-Table_A-Unnamed_1
Caption: subsequent analyses, and among them, 113 genes were up-regulated and 92 genes were down-regulated (**S1 File**)  Information of DEGs.There are three supplementary sheets. Table A, information about the common DEGs in group I and group II. Table B, information about the DEGs in group I. Table C, information about the DEGs in group II. (XLSX)  Click here for additional data file
Genes (113): ACKR3 ACTN1 AIM2 BASP1 BST2 CALB1 CDH3 CKS1B CLIC4 COL11A1 COL17A1 COL1A1 COL1A2 COL3A1 COL4A1 COL4A2 COL4A6 COL5A2 COL6A3 CTSC CXCL1 CXCL10 CXCL11 CXCL13 CXCL9 DDIT4 DLGAP5 DSG2 DST EPCAM EXT1 FADD FAP FSCN1 FZD6 GBP1 GJA1 GPNMB GSDME IFI27 IFI35 IFI44 IFI44L IFI6 IFIH1 IFIT1 IFIT3 IGFBP3 ISG15 ITGA6 ITGAV KIF14 KRT17 LAMB1 LAMB3 LAMC2 LAMP3 LAPTM4B LGALS1 LOX LOXL2 LPCAT1 LRRC15 LTBP1 LUM LY6E MCM2 MFAP2 MMP1 MMP10 MMP12 MMP13 MMP3 MMP7 MMP9 MSN MX1 MYO1B NDC80 NEFL NELL2 OASL ODC1 P4HA2 PDPN PFN2 PLAU PLOD2 PSMB9 PTHLH PTPRK PTPRZ1 RBP1 RFC4 RSAD2 SCRN1 SEMA3C SERPINE1 SERPINH1 SNAI2 SOX4 SPP1 STAT1 TAP1 TFRC TGFBI TNC TRIP13 TTK UBE2C UBE2L6 WARS1 XAF1

Column: pone.0146530.s003.xlsx-Table_A-Unnamed_6
Genes (92): ABCA8 ADH7 ALDH1A1 ALDH3A1 ALOX12 ANK2 ANXA9 APOD AQP3 BLNK CEACAM1 CEACAM5 CEACAM6 CEACAM7 CES2 CHRDL1 CLDN10 CLEC3B CLU COBL COX7A1 CRIP1 CRISP3 CRYAB CXCL12 CYP2C18 CYP3A5 CYP4B1 DPT ECM1 ELOVL6 EMP1 ENDOU EVPL EXPH5 FAM107A FHL1 FLG FMO2 FXYD1 GABRP GPD1L GPX3 HOPX HPGD HS3ST1 ID4 IL1R2 IL33 KAT2B KLK11 KLK13 KRT13 KRT15 KRT4 LEPR LPIN1 LTF MAL MAOB MGLL MUC4 NEBL NMU PEG3 PIP PITX1 PLA2G2A PPL PPP1R3C PRR4 PRSS3 PSCA PTGIS PTK6 RRAGD SASH1 SCEL SCNN1A SERPINB2 SFRP1 SLC16A7 SLURP1 SPINK5 SULT2B1 TGM1 TGM3 TMPRSS11D TMT1A TNNI2 TTC9 ZNF185
